Paper: PMC11772817
Gene lists read by software from the paper's tables and supplementary files (Rummagene). Names were converted to human gene symbols, whatever the organism studied; row order is not kept.

Column: 44319_2024_333_MOESM1_ESM.pdf-0-Flt-3
Genes (14): IL2, IGFBP5, GDF15, HGF, IL7, ICAM1, IGFBP3, IL5, IL3, IL10, IGFBP6, IL6, IGFBP1, IL4
